Paper: PMC9836998
Gene lists read by software from the paper's tables and supplementary files (Rummagene). Names were converted to human gene symbols, whatever the organism studied; row order is not kept.

Column: mmc1.pdf-424-Marker
Caption: Supplementary data 1
Genes (6): CCR7 CCR9 CD4 CD8A ITGAE PTPRC

Column: mmc1.pdf-425-Marker
Caption: Supplementary data 1
Genes (12): CCR5 CCR7 CCR9 CD14 CD4 CD69 CD8A CXCR4 IL7R ITGAE PTPRC TNFRSF9
